Paper: PMC4120885
Source: Rummagene, which extracts columns of genes from supplementary tables. Genes are given as human symbols even where the study used another organism, and not in the table's order.

Column: v1.xml-Table_5-Gene
Genes (9): ARX DCX FKTN FLNA PAFAH1B1 RELN TSC1 TSC2 TUBA1A
